Paper: PMC10105741
Gene lists read by software from the paper's tables and supplementary files (Rummagene). Names were converted to human gene symbols, whatever the organism studied; row order is not kept.

Column: 41467_2023_37928_MOESM7_ESM.xlsx-top_AS_events-Unnamed_1
Caption: associated with advanced disease states in HSCR (Fig. 2i). Consistent with this, we identified **3**  Supplementary Data 3
Genes (16): ACP1, AK3, BSG, CDC34, DEAF1, ENOSF1, HRAS, ID1, PSMD13, PTBP1, RNF126, RNH1, RPLP2, USP14, WDR18, ZNG1A

Column: 41467_2023_37928_MOESM7_ESM.xlsx-top_AS_events-Unnamed_2
Caption: associated with advanced disease states in HSCR (Fig. 2i). Consistent with this, we identified **3**  Supplementary Data 3
Genes (15): ACP1, AK3, BSG, CDC34, DEAF1, ENOSF1, HRAS, PSMD13, PTBP1, RNF126, RNH1, RPLP2, USP14, WDR18, ZNG1A

Column: 41467_2023_37928_MOESM6_ESM.xlsx-Supplementary_Data_2-Supplementary_Data_2_Four_gene_modules_and_833_DEGs
Caption: To further delineate the genes implicated in the disease severity, all **2**  Supplementary Data 2
Genes (531): AAR2, ABCC11, ABHD17A, ACOT1, ACOT2, ACOT7, ACTR10, ADRA1A, AFAP1L2, AK6, ALKBH4, ALKBH7, ALYREF, AMOTL1, AMZ2, ANKRD11, ANKRD12, ANKRD18A, ANP32A, AP1B1, AP3S1, APEH, ARF1, ARHGAP32, ARMCX3, ASTN2, ATAD3B, ATF4, ATN1, ATP5F1D, ATP5MK, ATP6V0E1, ATP6V0E2, ATXN7L3B, B3GNT6, B9D2, BBLN, BCAS4, BCL10, BCL2L1, BCL7A, BCL7B, BICDL1, BOD1, BOLA2, BRD3, BRI3BP, BRIX1, BTBD9, BTF3L4, C11orf58, C18orf32, C21orf58, CALM2, CAMKK2, CAPZA2, CASC3, CBX1, CBX2, CCDC90B, CCDC97, CCNB1IP1, CCNH, CCNJ, CCNJL, CCT2, CD47, CDYL, CELF5, CEP152, CETN3, CFAP54, CHD4, CHD7, CHD9, CHML, CHMP5, CHRAC1, CHST12, CHURC1, CILK1, CKLF, CLNS1A, CMC1, CMSS1, CNP, CNPY1, COIL, COMMD10, COMMD6, COX6B1, COX7A2, COX7A2L, COX7B, COX8A, CPSF4, CRACD, CRELD1, CRLF1, CRYM, CRYZ, CRYZL1, CSNK1E, CSNK1G2, CTC1, CTCF, CTXN1, CUEDC1, CUTA, CUX1, CYB5A, DACH1, DCAF13, DCUN1D5, DDX10, DDX27, DENND2C, DERL2, DHCR24, DHX9, DNAJC15, DNTTIP2, DPF2, DPM1, DPM3, DPY30, DPYSL4, DVL3, DYNC2LI1, DYNLT1, E2F1, EAPP, EEF1A1, EFNB2, EHMT2, EIF2S2, EIF3L, EIF4A1, EIF4A2, ELF1, ELOA, ELOF1, EMC2, EPPIN, ERF, ESD, ESYT1, ETFA, EXOSC4, EXOSC8, FAM133B, FAM222A, FAM222B, FANCL, FARSB, FBRSL1, FBXW11, FGFBP3, FHL1, FIGN, FILIP1L, FKBP3, FKRP, FN1, FNTA, FOSB, FRG1, FRK, FRZB, FXYD5, FZR1, G0S2, G6PD, GAA, GALNTL5, GATAD2A, GCAT, GET3, GET4, GGPS1, GLI2, GLI3, GLO1, GLTP, GOLGA6L22, GOSR1, GPBP1, GPC4, GPS1, GPX4, GRWD1, GSPT2, GTF2A2, GTF2F1, GULP1, H2AX, H2BC9, H3-5, H3C12, HAUS8, HDLBP, HEBP2, HES4, HEXB, HEY2, HIC2, HIGD1A, HMGA1, HNRNPH1, HPCAL1, HSPA1A, HSPB6, HTN3, IDH3G, IER3IP1, IFT25, IHO1, IKZF4, ILF3, INCENP, INSIG1, ISCA2, ITFG1, ITGB3BP, JKAMP, JRK, JSRP1, JUP, KCNE4, KCNJ5, KIAA0408, KIAA2013, KLHL8, KRIT1, KTN1, LARP1, LDAF1, LDB1, LIMS1, LIPT1, LOC102724594, LRRC8A, LSM12, LSM5, LSM7, LYLDT1, MACO1, MAP1LC3A, MAP1LC3B, MAP1S, MCAT, MDH1, MDH2, MEFV, METTL2B, METTL5, MIDN, MLXIP, MNAT1, MORC4, MPHOSPH6, MRAS, MRPL41, MRPL42, MRPL43, MRPL49, MRPL50, MRPL57, MRPS18C, MRPS2, MRPS22, MRPS34, MT-ND6, MTA3, MTF2, MTOR, MTPN, MTX2, MVB12A, MXD4, MZF1, NAA20, NBDY, NCKAP5L, NCOA5, NCOR2, NDOR1, NDST1, NDUFA11, NDUFA2, NDUFAF2, NDUFAF4, NDUFS4, NDUFS7, NEK1, NEO1, NFIB, NFIC, NFU1, NGDN, NICOL1, NKAIN1, NKIRAS2, NOC4L, NOL11, NOTCH3, NOTUM, NR2F1, NR2F2, NTHL1, NUAK1, NUDC, NUDCD2, NUDT16L1, NUP107, NUP62, ODF2, OLAH, OR1A1, OR2T12, OR5A1, ORAI2, ORC3, OSTC, PAAF1, PAF1, PAIP1, PAIP2, PAK4, PARP1, PCBD2, PDZD4, PEBP1, PET100, PEX14, PFN1, PHLDA2, PINLYP, PLEKHA4, PLN, PLXNB2, POLR2A, POLR2E, POLR2F, POM121, POP7, PPFIBP1, PPIA, PPIAL4E, PPP6R2, PRDX4, PRPF19, PRPF6, PRRC2A, PSKH1, PSMA1, PSMA2, PSMD14, PTBP1, PTPN21, PYGO2, QPRT, R3HCC1, RAB18, RAB1B, RAB2A, RABL6, RAD23A, RALY, RAP1B, RARS2, RAVER1, RBIS, RBMX, RBP1, RCN2, RDH13, REXO2, RFC3, RGP1, RIC8A, RNF31, ROMO1, RPL10, RPL12, RPL13, RPL13A, RPL18, RPL18A, RPL19, RPL24, RPL41, RPL6, RPL7A, RPL8, RPLP0, RPLP2, RPS10, RPS11, RPS12, RPS15, RPS16, RPS19, RPS28, RPS4X, RUNX1T1, RYBP, SAP18, SARAF, SCAMP3, SCAMP4, SCAPER, SCFD1, SECISBP2, SELENOF, SELENOK, SEPHS1, SF3B5, SGF29, SH3GLB2, SLC12A9, SLC25A18, SLC25A51, SLC36A2, SMARCD1, SNRPD1, SNTB1, SNX2, SOD1, SON, SOX12, SP2, SPCS2, SPIN1, SRRM2, SSB, SSBP1, STK3, SUMO2, TAF4, TAF6L, TAFA5, TAOK2, TAX1BP3, TBC1D16, TCEAL8, TCF25, TCF3, TCHP, TFAP2A, TGS1, THOC2, THYN1, TIMM13, TIMMDC1, TLR7, TMED4, TMEM126B, TMEM128, TMEM14B, TMEM14C, TMEM167A, TMEM200C, TMEM223, TMEM250, TMEM50A, TMEM97, TMSB10, TMUB1, TOP1, TP53, TPGS1, TRAPPC5, TRAPPC6A, TSPAN12, TTYH1, TUBB3, TUBB4B, TUFM, TULP4, U2AF2, UBA2, UBA3, UBA52, UBE2G2, UBE2H, UBE2M, UBE2N, UBE2O, UBN1, UBTF, UCHL3, ULK1, UQCC3, UQCRB, UQCRHL, URI1, USP46, USP49, UTP23, VAPA, VDAC2, VGLL4, VPS28, VPS72, VTI1B, WASL, WDTC1, WFS1, XRCC1, YIPF6, YPEL1, ZBTB48, ZFP36L1, ZFY, ZGRF1, ZNF236, ZNF24, ZNF300, ZNF362, ZNF423, ZNF428, ZNF547, ZNF593, ZNF618, ZNF664, ZNF764, ZNF827, ZNF891, ZNG1E, ZSCAN9
